Paper: PMC9643452
Gene lists read by software from the paper's tables and supplementary files (Rummagene). Names were converted to human gene symbols, whatever the organism studied; row order is not kept.

Column: 41467_2022_34268_MOESM5_ESM.xlsx-Sheet1-antibody
Caption: intermediate, and low methylation for early passage, late passage, and late TERT-immortalized cells (Fig. **2**)  Supplementary Dataset 2
Genes (145): AFF1 AR ATF3 BACH2 BATF BCL11A BCL3 BCL6 BCOR BDP1 BHLHE40 BRD4 BRF2 CBFB CBX2 CBX8 CCNT2 CDK7 CDK9 CDX2 CEBPA CEBPB CHD1 CREBBP CTCF E2F4 E2F6 EGR2 ELF1 ELK4 EP300 ERG ESR1 ESR2 ETS1 EZH2 FLI1 FOS FOSB FOSL2 FOXA2 FOXP2 GABPA GATA1 GATA2 GATA3 GATA6 GFI1B GTF2B HDAC1 HDAC2 HMGN3 HNF4A HSF1 IKZF1 IRF1 IRF2 IRF3 JUN KDM1A KDM4A KDM5B KDM5C KMT2A LMO2 LYL1 MAFK MED1 MED21 MEF2A MEIS1 MYB MYC MYH11 NANOG NCOA3 NCOR1 NCOR2 NFE2 NFYA NFYB NOTCH1 NR2C2 NR2F2 NR3C1 NSD2 PGR PHF8 PML POLR2A POLR3A POU2F2 POU5F1 PPARGC1A RAD21 RARA RARG RBBP5 RBPJ REST RNF2 RUNX1 RUNX1T1 RUNX3 RXRA SAP30 SETDB1 SIRT6 SIX5 SMAD1 SMAD3 SMARCA4 SMARCC1 SMARCC2 SMC1A SMC3 SOX2 SP1 SPI1 SRF STAG1 STAT1 STAT2 STAT3 SUPT20H SUZ12 TAF1 TAL1 TBP TCF12 TCF3 TCF7L2 TFAP2A TP53 TRIM24 USF2 VDR WRNIP1 YY1 ZBTB33 ZNF143 ZNF217 ZNF263 ZNF274 ZZZ3
